Source: Rummagene, which extracts columns of genes from supplementary tables. Genes are given as human symbols even where the study used another organism, and not in the table's order.

Genes (9): BCL2 CREBBP EPHA7 FGFR1 MYC PTEN RB1 SLIT2 TP53
Column: cancers-13-00820.nxml--Marker
Caption: studies with cell lines, GEMMs, and PDX models have revealed biologically heterogenous SCLC subtypes (**Table 3**)  Molecular classification of Small cell lung carcinoma (SCLC) subsetsASCL1NEUROD1POU2F3YAP1Inflamed Gene signature

Paper: PMC7919820
